Source: Rummagene, which extracts columns of genes from supplementary tables. Genes are given as human symbols even where the study used another organism, and not in the table's order.

Genes (11): COL6A5, EPAS1, LRP4, GDF6, COL7A1, MYBPC1, ERF, DKK1, FGFR2, BMP1, OLFML2A
Column: abm-18-4-abm-2024-0021.nxml-Table_1-Genes

Paper: PMC11414777
